Paper: PMC8211192
Gene lists read by software from the paper's tables and supplementary files (Rummagene). Names were converted to human gene symbols, whatever the organism studied; row order is not kept.

Column: pone.0253219.s001.txt--ZYX
Caption: Gene class by PCA and mclust.(TXT)  Click here for additional data file
Genes (1406): DIO2, STAMBP, SLC7A6, MED14, KPNA5, VEZF1, UBE2E1, RNF13, RBM10, SNX2, COL6A1, TEAD1, IL4R, MED7, B4GALT1, CLCN4, WWP1, LGALS3BP, DEDD, GM2A, ZBTB6, MED12, FAM216A, YWHAZ, RUSC2, PTGDR2, RNF187, JAM3, ZNF638, PAFAH1B1, OSGIN2, CREB1, EIF4EBP2, ST6GAL1, PCYOX1, PYGL, BLTP3B, CRIP2, HIPK3, PCLAF, TPGS2, SPTB, TIMP3, NBPF10, RANBP1, ZCCHC24, ANXA7, UCP3, CAMK2A, OSER1, UQCRB, VSIG4, SNRPB, DLST, SRSF8, ACTB, BCL6, VAMP3, PRR14L, SEC62, ARNT2, GNAI3, UBE2G1, RASSF8, APOOL, CDC42BPA, TMBIM6, IGFBP3, TBCA, RSL1D1, DPYSL2, ITGB2, TXNIP, ABCC9, FBXW11, NCOA2, IMPA2, NR4A2, RAB1A, ACKR3, FLOT1, NKTR, MTMR3, ACVR1B, ANK3, CRADD, MYBPC2, BRWD1, GPRC5B, CLCN3, BRAP, MNDA, SUPT4H1, SECISBP2L, ZNF3, AKT2, RNF167, ACSL3, MCM6, DLK1, EPB41, PCNX1, SRPK2, MAZ, CASP7, SRRT, RAB35, NEDD4, SSB, KAZN, AHSA1, CTAGE15, UBL3, TNIK, MAPRE3, DDI2, OCRL, ADGRG2, LEPROT, LARP4B, NIPBL, PGM5, SLN, SRSF6, PTMA, AGL, PCOLCE, SRPX, JUN, USP53, AHCY, ASAP2, TRAK2, CHD4, CLASRP, COL15A1, KAT5, HNRNPR, FOXO3, GRK5, VIM, UBFD1, CD24, EPM2A, SMARCD3, TBC1D2B, FMO2, ELOA, TAF15, RNF125, NID1, GPC1, NUP62, SPTSSA, SPARC, RAB5A, STX12, CLEC3B, DNPEP, YWHAE, CNOT4, HOXC11, H3-3A, IL1R2, KCNS3, MSN, UBE2N, ANAPC5, CPNE3, ARMC8, MMD, POLDIP3, PRKDC, SIK3, RORA, APMAP, IQGAP2, NUTF2, TRAM1, ZNF266, COG4, CHSY1, TGOLN2, BLTP2, LASP1, WSB1, PSMA7, HSPA4, CYP2J2, AGO2, DDX19A, DDX21, HMG20B, DAPK2, PPP1CC, PNPLA4, IL6ST, ILK, CBLB, RMND5A, AKAP13, RRP1B, IGFBP5, SPTLC1, KLF9, SMC3, SORT1, IRF2, MAP2K6, ZBTB11, TPSAB1, ITGAM, NCALD, SHC1, RCHY1, FKBP1B, CSNK1A1, PGM1, FNTA, H4C1, NCOR1, MAP4, PLXNC1, RALA, HPGD, EBAG9, FASTK, AP3D1, PDLIM4, TNFAIP2, FRY, COG5, CTNNAL1, MEF2A, H4C8, GDI2, RBL2, BRCC3, MYOM2, RSRC2, TEAD3, SLA, SKP1, QDPR, AP2B1, PDZRN3, CLTC, SLC35E2B, SRM, SERP1, ISLR, CEBPD, PALLD, HSPA5, LAMP1, LOC102724250, ETS2, TIAM1, COPA, ABCF1, USP4, HSPA9, DAP, BICC1, MIA2, CSNK2A1, RPS6KB1, CTSB, PRKAR1A, HSP90AA1, COPS5, FDFT1, TRPC4AP, GATA2, NRIP1, MYL6, USP10, TSPAN8, RTN2, ENTPD1, STAG1, CRCP, SRRD, PLCL1, RHOBTB1, TPST2, HOXA10, DUSP6, MAPK9, LAPTM5, TATDN2, PRPF40A, STAT6, CTSZ, GAS7, ZNF45, CALM1, PAPOLA, SERINC1, ADAM17, SMAD2, TUBA1B, SAR1A, TBC1D4, SGCE, SLC24A1, RUSC1, CDKN1B, PPP1R26, H2AZ1, ERH, TPR, DPYSL3, BCL7A, EID1, RPL23, INVS, MPPE1, CD38, UBE2K, PHTF2, RANBP2, OAT, RLF, FGF2, NDRG2, GTF2H4, ZMYM2, BOLA2, MPPED2, NOAZFP, CAPZB, CFL1, KPNA2, TECR, YME1L1, FUS, DNAJC3, TM9SF4, PTGES3, PEX5, RHEB, RACK1, HTRA1, PTN, PPFIBP1, PRSS23, LTBP1, TNFAIP6, CHP1, RFC1, DNM1L, DDX3X, ALPK3, HNMT, TUSC2, FOLR2, CTTN, SLC2A5, SF3B2, CCDC69, ETS1, SCAP, ARPC3, HACD2, LRRC17, PSME1, ERBB4, COX11, IDS, MTOR, RGS2, TUBB4A, SYNCRIP, LARP4, MGST3, ACTN4, TAB2, LILRB5, IDH3A, PRDM2, UBN1, TUSC3, CLIC1, EDF1, TRIM27, FSTL1, CAPZA2, OSBPL1A, TRIOBP, FLAD1, CDC40, FAF2, GATM, STAG2, THY1, UBE2D1, DTNA, EIF2S3, AKAP12, MTSS1, RABGAP1, RNF114, CD46, RTCA, MID2, MFN1, NT5C2, MAPK8, SET, SPART, HDGFL3, ATP6V1G1, PACSIN2, PSME4, GNAL, PLAGL1, MAT2A, ITM2A, FADS3, PKN2, MED13L, SLC38A10, ANK1, GMPS, TEF, TSPAN3, CEP57, BZW1, UBE2I, MBNL2, SFPQ, CEP43, MTUS1, MAP2K5, PCMT1, CLMN, PRRC2C, TMEM11, CIRSR, ZNF629, HMGCS1, ZNF32, PSEN1, VBP1, JAK2, CHD1L, MT1HL1, PMP22, CDV3, LARP1, TRAPPC3, UBR2, PDE4B, PPP1R12A, GLCE, SSR1, CSF1R, S100A10, RABEP1, PLAU, KCNMB1, ALDH5A1, ATG5, CSTF1, LRCH3, HSF2, RGS12, ACLY, ABCA8, STAT5B, SGCD, TCAP, PLEC, ZNF652, POLA1, PLEKHB1, COMMD4, BEX4, KTN1, NUP58, DCLK1, THBD, KPNB1, HSPB2, USP12, SRP72, R3HDM1, NEK7, ITCH, ATP6V1C1, PROCR, H2BC12, MICAL2, HIF1A, MYD88, SLC25A12, HSPH1, STIMATE, CRHR1, ACACB, KLRG1, SAT1, SDCBP, HIPK2, ATXN7L3B, CHRNB1, CREB3L1, CYP4B1, TGFB3, FCER1A, HSP90AB1, P4HB, EEA1, RPL10A, RAB4A, PHKG1, ANXA2, MAP3K14, ZNF136, ERCC3, PIK3CA, PPIE, TOR1AIP1, PSMD5, SLC7A2, SDHC, SRRM1, SRP54, COL1A2, API5, SNTB1, EIF5, DTX4, RPL3L, HCN2, STX7, GLS, PWP1, TP63, HSPA2, PLXNA2, CTBP1, ECM2, PPIL2, PSMD4, FXR1, EXOSC10, SLC39A7, TNNT3, GAPDH, EMP1, TCF4, PTP4A1, SSR2, STOM, AAGAB, RBMS3, PLEKHM2, NONO, AK1, MMP2, ARHGEF2, OTUD4, TRIM23, STIP1, TWF1, SRF, OAZ1, PRP4K, SRPK3, SNAP23, JOSD1, TLE1, RO60, PPP1R2, HOXB9, COX17, TULP3, COPB1, INSIG1, PFDN4, MCAM, LMO4, BIN1, MAPT, COQ7, STK38L, PHC2, UBXN4, EGR3, DSTYK, ANXA5, FCER1G, MYH7B, VARS1, EFNB3, ARHGEF12, DUSP3, RAPGEF2, FAIM2, PLAUR, LOXL1, DHTKD1, TGFB1I1, BCAP29, BCL7B, EFR3A, PGD, OAZ2, SNRNP35, FKBP5, LMAN1, DCUN1D4, ENO3, NHP2, SLC9A2, TCFL5, YLPM1, AK2, TOP1, SEC24D, RAB2A, PHKB, SELENOW, IGF1, PLN, PTPN1, RUFY3, FH, GPC3, MAP2K4, TIA1, AVIL, SLC6A8, RBM5, ADD1, RASA1, CAMSAP2, ARHGDIA, GTF2I, ATP6V1A, COL3A1, AIF1, PCYT1A, REST, SYNPO, GGA2, PSMC3, SRSF7, PSMF1, CACYBP, BAG5, ITGA6, CHMP2B, GNL3L, ZNF394, USP22, YAP1, TUG1, AASDHPPT, KMT2A, ANXA1, TCTA, FAM114A1, OBSL1, PFKM, CD14, SRRM2, TM4SF1, IL13RA1, ATP2A1, PER2, TMEM158, SYPL1, NISCH, DNAJC7, XPO6, SMAD5, SCAMP1, RBFOX2, SERBP1, SIPA1L3, RIN2, PLEKHB2, MYL12A, NEDD8, NFIX, RBM25, ASF1A, RBM39, SNAPC3, CEBPG, KHSRP, ZFR, SLC25A6, RAD1, HPRT1, PAIP1, HLCS, LHFPL2, KDR, KAT6B, CALD1, TRIM32, CES2, C3AR1, STAB1, SCAF11, GTF2E1, DNAJB12, SC5D, ZKSCAN8, NCKAP1, RALGAPA1, HSDL2, PGK1, SFSWAP, SOS1, PXDN, PSME3, THRA, NPEPPS, SART3, TM9SF2, MET, FHL1, RAB6A, C17orf75, AR, KIN, RPA1, MFAP1, ABRAXAS2, CALR, ZBTB43, MRPS18B, PTGR2, TMPO, CHL1, TCF7L2, CAP2, RAP1B, TRIM28, TRAPPC8, PSMB6, CLPTM1, CTSA, POLD2, HMGN2, PGM3, GJC1, DDX17, DDAH2, MOB1A, F13A1, CAPN6, UBE3A, SLC25A40, BASP1, PARM1, ING2, DYRK1A, TRIL, NEK1, NPM3, RCC1, CDC5L, BDKRB2, ZBTB7A, NFIB, CPNE1, CLPX, TAPBP, UBE2D3, PDLIM5, NCF2, ANP32E, YBX1, ADH1C, ZNF148, USP9X, CHM, COL21A1, ILF3, VEGFA, ABCG2, CALCOCO2, PICALM, PPP6R1, AIFM1, XPO7, SAMM50, ASB4, BCLAF1, ANK2, APC, FKBP9, PCM1, SLC25A30, PHACTR2, WIPF2, SLC25A5, CEP104, RAB30, NDN, RING1, IBTK, G3BP1, ACOX1, PLAA, UTRN, DIPK1A, LGR5, FAS, SMG5, RAB5C, FEM1B, SDC2, PSMB2, HNRNPC, RORC, AP4S1, SMARCE1, PDE4DIP, NDST1, ALOX5AP, PREPL, SPOP, TYMS, PCBP2, CRIP1, MBNL1, TFIP11, CEP350, LAMA4, TUBB6, TPP2, SLC2A3, CSF2RB, HOMER3, ATP6AP1, HSF1, WIPF1, KIFAP3, DCTD, DKC1, ARHGAP6, LAMC1, PTP4A3, ASPH, BMPR1A, TUBA1A, AIMP1, HSP90B1, PKM, HK2, TSN, HUWE1, M6PR, MYOZ2, MAF, ANP32A, GYPC, MYO18A, NPC1, SGCB, HTATSF1, HOMER1, EIF5B, DGCR2, NCBP2, NFATC3, KPNA6, DHX9, MMUT, GSTZ1, PGAM1, COL4A4, RAB14, SYMPK, USP2, RAB3GAP2, PTPRD, RTF1, LANCL1, NTAN1, LRRFIP1, ZBTB16, COX7A2, BUB3, FBXL4, ADD3, SKIC3, RNF14, PPP1R3A, LIMS1, HSPD1, CPSF6, SCN3B, PTTG1IP, AREL1, IDE, PLPBP, DZIP1, CCL23, TARDBP, TGFBRAP1, FGFR1, ST3GAL6, SYNGR1, EIF4G1, GTF2F1, SPTAN1, KDM4A, HSPA1L, GPT, SNX13, HUS1, LUC7L3, RAP1GAP2, RPS20, GLDC, BLTP1, SEC24C, NR1D2, OGDH, SLC9A1, PREP, SPPL2B, AIMP2, VCL, C1QB, U2AF1, JUP, LTBP4, SEC23IP, ACACA, WASL, TMF1, TRIB2, LMNA, PTP4A2, GPD1, SAMD4A, VTI1B, IVNS1ABP, TPD52L2, FBXO7, GABARAP, GNAS, BCL2, SNRNP27, FCGR2B, DHFR, ENPP4, HMGB1, PGAM2, LYN, SNTB2, NNT, CNOT8, PPM1A, EFCAB14, SAP18, WDR1, PFKFB3, HDDC2, CFB, KIF3B, GNA13, CTNNA1, EMP3, YIPF6, COL4A1, BAG6, PLCB1, MLEC, GGA3, NMT2, EZH1, BAG2, PRKAB2, NOTCH2, SSPN, EDEM1, MEOX1, HSPA13, LPP, EPB41L3, ANGPT1, MAX, RPN1, CASP4, KCNJ12, GNE, USO1, TMEM123, RAD23A, DMD, COX20, RBCK1, ATF2, TUBGCP4, KHDRBS1, PEA15, PFKFB1, DBT, N4BP1, RB1, BCL2L2, ZNF426, OPA1, RFXANK, TYROBP, BICD2, CBR3, CACNB1, DR1, SYNE1, SNRPD1, PLCB4, GGCX, EPRS1, ZMYM5, SMG7, TPP1, RRM1, VAMP8, SF3A3, CUL5, EEF1A1, BBS4, MYH6, TFAP2B, RARA, MAP4K5, RTL8C, CDK4, ACTN2, RIDA, CLINT1, ANKRD46, RASSF2, KLHL20, MYL4, HNRNPU, FLT1, DVL3, EPAS1, PPP1R12B, LIFR, RASSF9, SEMA3C, ZFX, CASQ2, LDB1, PTPN4, PSMD3, PARVA, CD99, RNF11, TTBK2, CBFA2T2, HOXC6, GPR137B, RAD23B, GRSF1, DEXI, OGT, NCOR2, HNRNPL, SMARCC1, TOPBP1, C1R, ARF3, BSG, SON, RNF41, CIRBP, BRD2, MTERF4, PEDS1, RIPOR2, LRRC41, STAU1, MACROH2A1, TRMT2B, IGF2, AGGF1, VCAM1, LPL, PUM2, LAS1L, DLAT, AHCYL2, APPBP2, PADI2, HCCS, UBE3B, ELF2, ABR, DEGS1, CCT2, ZNF24, SF3B1, PCDHGA1, KLHL21, CAMK2B, SPAST, GTF2H5, BRD4, PIK3R1, MCFD2, GALC, SRI, ARF1, IQGAP1, KCNN3, SOS2, ZNF195, JUND, PPIB, RPS6, MAL, PNISR, KNOP1, DAPK1, STRN3, CDR2, MIOS, COLQ, ABCB4, CFD, PPP6R2, FBN1, MT1X, ABCB1, NT5E, DAPK3, COIL, ATG14, PPP1CB, IGSF3, PTBP1, ZNF688, MYL6B, PDLIM7, PSMD1, CSNK1D, RNASE2, NFIC, PPID, AP2S1, P2RY1, SNRNP70, WNK1, RBMS1, MYO9B, VPS8, AVL9, EIF3E, ADNP2, SEC23A, TNPO3, TRAK1, GPD2, SEC31A, CLTA, KLHDC10, BABAM2, PARVB, NUDT21, TNPO1, GTF3C1, SLC22A4, PITX2, CNOT9, ZBTB18, YBX3, ITGB6, AGFG1, PXDC1, ZFYVE9, EPN2, TOX4, TANK, NEO1, ANXA6, PARD3, SZRD1, AFF1, EXOG, EIF4B, ATRX, PITPNA, PPP2R5C, PRKAR2A, COX6A1, SMARCA2, PPP1R15A, IGF1R, CD81, CANX, PSEN2, SRPX2, KRR1, GDE1, TUBB, EPHB4, USPL1, H1-2, PLCG2, MAPK14, MLF1, SEC63, CD164, MTX1, EMD, OGA, MAPK1IP1L, CAMSAP1, SLC25A36, CYB5R3, ACTR2, MAPKAPK3, PBX2, CCSER2, CD163, ARF4, GALNT10, PRPS1, SCN1B, TSC22D3, UBQLN2, CEP170, LPCAT1, DDX5, PPIG, RC3H1, UBE2V2, SUMO1, CAPNS1, TRA2A, GSDME, CHMP2A, PRMT1, PDIA6, STARD7, CD47, ORC5, CAPRIN1, TWF2, TBC1D1, ERBB3, EIF4H, HEXIM1, ITGBL1, TRIO, FAM171A1, EXT2, LAMB1, PSMA4, MYH11, IPO7, TMED10, LSM12, ARL6IP5, UBE2E3, RIOK3, LDLR, ANKHD1, CNBP, ILRUN, CTDSP2, LYST, GMPR, PLTP, DDX6, MLLT1, EZR, SEL1L, MLLT10, RHOQ, CAP1, HBEGF, IKBKB, USP24, CELF1, TTC3, GUSB, POLR2G, RBM3, ATP6V0E1, CASP8, MRC1, PHF20, PGRMC2, CPA3, PEBP1, WASHC4, TBL1X, PPP2CB, CD86, PCGF1, TFE3, MED20, S100A11, ELP1, RBPJ, KAT6A, PTPRC, PURA, CCL2, UFL1, KRAS, ZMYND11, USP34, PGRMC1, NCBP1, ZER1, UBE2M, LPAR1, PCNT, LIMK1, SLC12A2, CGGBP1, CACNA2D1, PI4KA, NCOA3, RALBP1, PPP1R10, GAPVD1, ARIH1, DIAPH2, TUBB2A, LYPLA1, MYOF, DLG1, POLR2C, BECN1, ZC3H15, PRKAG1, SRP9, CRKL, SMARCA5, TMED2, EEF2, GHITM, UBE2G2, ITGA5, TNNI2, CCDC6, TAF13, COL7A1, ATP2A3, ARHGAP26, FLRT2, KDM3B, NEDD4L, RDX, MPHOSPH10, SEC61B, SDHD, ELK4, DENND3, MXRA7, SNX1, PPT1, TCF3, ATP2B2, PPP2R5A, RUNX1T1, PRPF19, MCL1, IFI16, TERF1, SEC31B, ANKRD12, RAP1GDS1, PEX2, FYN, UPF3A, MYO6, FERMT2, VPS45, SCARB2, IGF2R, YWHAQ, ATRNL1, DNAJB6, LPIN1, RNPS1, CYB5B, MFAP5, GRM3, GOLGA8A, MEST, SLC67A2, PIP5K1A, TFAM, PPP4R1, PDAP1, EHBP1, CCND1, TFDP1
